Paper: PMC13753597
Gene lists read by software from the paper's tables and supplementary files (Rummagene). Names were converted to human gene symbols, whatever the organism studied; row order is not kept.

Column: mmc4.docx-0-IVL
Genes (10): ACTB, TGM3, TP53, KRT6C, SLC44A4, KRT13, SPINK4, SPINK5, IVL, CERS3
